Source: Rummagene, which extracts columns of genes from supplementary tables. Genes are given as human symbols even where the study used another organism, and not in the table's order.

Genes (36): ABRAXAS2 BCAP29 CCN4 CLSTN2 CNBD1 CNOT11 COG5 CRTAC1 CTSE DCLK2 DUS4L GABBR2 GRIN2B HBP1 HS3ST5 JMJD1C KCTD1 LHFPL6 LRRK1 MIDEAS MOB3B NALF1 NKAIN3 NKTR NLRP9 NRBF2 PDHX PRKAR2B SCNN1G SEMA5B SYN3 TRAPPC9 U2SURP VAV2 VDAC1 WT1
Column: DataSheet2.XLSX-Main_Effect-ANNOT; DataSheet2.XLSX-Main_Effect_Genic-ANNOT
Caption: and non-exposed individuals. Results of this analysis are shown in the table “MainEffect” (Supplement **2**)  Click here for additional data file

Genes (8): ADAMTSL1 APBB2 COG3 GABRR2 MAX PPIL2 SLC67A1 YPEL1
Column: DataSheet2.XLSX-Interaction-ANNOT; DataSheet2.XLSX-Interaction_Genic-ANNOT
Caption: and non-exposed individuals. Results of this analysis are shown in the table “MainEffect” (Supplement **2**)  Click here for additional data file

Genes (45): AADAT ABRAXAS2 ADAMTSL1 AGPAT3 APBB2 ARHGEF10 ARHGEF3 CARMIL3 CCN4 CERS6 COG3 DCLK2 EPSTI1 FAM135B GABBR2 GABRR2 GNA11 GPR155 GRK5 HS3ST5 JMJD1C KIF26B LARP1B LHFPL6 LRP1B MAX MLPH NALF1 NKTR NSMCE2 OTOF PEMT POU6F2 PPIL2 RASSF2 RBFOX1 SLC67A1 SOX5 TCF7L1 TMEM132B TRAPPC9 TRPM3 VAV2 VDAC1 YPEL1
Column: DataSheet2.XLSX-Joint-ANNOT; DataSheet2.XLSX-Joint_Genic-ANNOT
Caption: and non-exposed individuals. Results of this analysis are shown in the table “MainEffect” (Supplement **2**)  Click here for additional data file

Paper: PMC5332393
